Gene lists read by software from the paper's tables and supplementary files (Rummagene). Names were converted to human gene symbols, whatever the organism studied; row order is not kept.

Genes (11): CXCL8, CCL2, CXCL10, IL6, CXCL9, CCL5, IL17A, IL2, IL4, TNF, IL10
Column: Table_2.docx-0-Parameters_1; Table_1.docx-0-Parameters_1; Table_5.docx-0-Parameters_1; Table_4.docx-0-Parameters_1; Table_3.docx-0-Parameters_1
Caption: Performance of cell populations and soluble immunological mediators during induction therapy to classify B-ALL patients according to absolute neutrophil counts during induction therapy (D8)  Click here for additional data file

Paper: PMC10722195
